Paper: PMC9228747
Source: Rummagene, which extracts columns of genes from supplementary tables. Genes are given as human symbols even where the study used another organism, and not in the table's order.

Column: polymers-14-02436.nxml--Formula
Caption: responses were particle size R1 and entrapment efficiency % (EE) R2, as displayed in **Table 1**  Formulations of FA-SLN offered by CCD with their detected responsesA (%)F1F2F3F4F5F6F7F8F9F10F11
Genes (9): F2 F11 F3 F5 F10 F8 F7 ATP5PF F9
